Gene lists read by software from the paper's tables and supplementary files (Rummagene). Names were converted to human gene symbols, whatever the organism studied; row order is not kept.

Genes (8): ALK, BRAF, EGFR, ERBB2, KRAS, MET, RET, ROS1
Column: CAS-9999-0-s001.docx-3-Driver_alteration

Paper: PMC13596020
